Paper: PMC7372107
Source: Rummagene, which extracts columns of genes from supplementary tables. Genes are given as human symbols even where the study used another organism, and not in the table's order.

Column: Data_Sheet_1.docx-0-Active_TB_vs_NoTBI
Caption: expression pattern across contacts did not show a clear separation between the two subgroups (**Figure S1**)  Click here for additional data file
Genes (192): ZDHHC11B, HTRA3, NCKAP5, BIRC5, COL17A1, LHFPL2, CNTNAP2, PRR16, TMEM51, CD300LD, SLC22A3, EIF2S3B, LAMA1, KIAA0408, CD177, SUCNR1, PTGFR, GPR158, HOXA9, MAOA, SCARF1, VAMP5, NECTIN2, SLC1A3, EHF, ZDHHC19, BHLHA15, ERLIN1, RTP4, ASPNAT, SFRP5, CEBPE, ABCA13, SMTNL1, MZB1, FAM20A, ARHGAP23, TAS2R30, SDSL, TTLL10, OLR1, GBP1, DHDH, HLA-C, CEACAM6, IGLL1, ITGA9, TACR1, EPSTI1, IQGAP3, TFF3, ETV7, MS4A3, CYP19A1, OLFM4, CRISP3, ID1, TCN1, P2RY14, SOCS1, CAV1, ENTPD3, FCGR1A, ATP2C2, INHBA, TMEM52B, C2, CPEB1, NXF3, ECHDC3, SDC4, PPARG, RLN1, C1QB, ADAMTS2, C7orf57, CEACAM8, LRCOL1, MSR1, PRR15, EDNRB, PCOLCE2, DOC2B, ZNF750, VSIG4, TENT5B, PGA3, CAMP, PDCD1LG2, TMT1B, GJA3, SERPING1, CD24, CTSG, COL4A3, SDC1, SDC3, NRCAM, AIM2, UCHL1, PRTN3, CAVIN3, ESM1, C1QC, KIF20A, HP, UBE2L6, GPR84, LTF, ELANE, RMI2, LCN2, ADORA1, PRSS35, SLC8A2, CHAC1, DOCK1, E2F8, SH3PXD2B, MMP8, GBP5, RHBDL3, FBXO6, HLA-B, RAB40A, IGFALS, SLCO4A1, AZU1, EGFL8, TGM2, OR2A1, LIPM, DHRS9, BPI, PRSS50, SEPTIN4, GNRHR, SOX5, CHIT1, E2F7, SMAD6, WNT16, NRN1, NR2E1, TCN2, IGSF23, PCDHGB3, UTS2, FCGBP, PZP, IFITM3, CDCP1, C1QA, SEMA6B, SUN3, IL6, METRNL, GRIK3, SDS, DEFA1B, KCNMA1, SLC16A12, SERINC2, GBP6, AREG, PGA5, TMIGD3, MPO, SFRP1, MKRN2OS, KNDC1, BATF2, FLVCR2, ADCY1, RETN, IL10, DEFA3, DEFA4, SLC2A5, KLHDC8B, CA12, ITGA7, PRRT4, SLC4A10, PSTPIP2, FIBCD1, ABCB11, NOD2, B3GALT2, H2AC15, ERG, RNASE3

Column: Data_Sheet_1.docx-0-Active_TB_vs_NoTBI_1
Caption: expression pattern across contacts did not show a clear separation between the two subgroups (**Figure S1**)  Click here for additional data file
Genes (191): MS4A3, TCN2, CD24, SMAD6, KIF20A, SH3PXD2B, SFRP1, MAOA, AIM2, NRCAM, KCNMA1, ETV7, SFRP5, DEFA1B, DEFA4, LHFPL2, TMT1B, PRR16, CDCP1, ITGA7, COL4A3, IGSF23, C1QC, OR2A1, LCN2, CEACAM6, TENT5B, EDNRB, GBP6, HP, SEPTIN4, TFF3, ADORA1, ECHDC3, ESM1, PGA3, FCGR1A, DHRS9, CHIT1, VSIG4, CHAC1, ENTPD3, NRN1, IGLL1, PCOLCE2, TAS2R30, RHBDL3, TCN1, E2F7, B3GALT2, ERLIN1, HLA-B, FLVCR2, HLA-C, SDSL, KLHDC8B, MSR1, AREG, SMTNL1, ZDHHC11B, CD300LD, DOC2B, IL6, CAMP, HTRA3, FCGBP, BIRC5, GPR84, METRNL, TMEM51, PRSS50, ERG, SLC22A3, TMEM52B, SUCNR1, FIBCD1, EGFL8, CRISP3, MKRN2OS, RTP4, GRIK3, COL17A1, C7orf57, CYP19A1, EPSTI1, LRCOL1, SCARF1, PRTN3, TGM2, GNRHR, VAMP5, H2AC15, GJA3, LIPM, ZDHHC19, ELANE, PGA5, CPEB1, GBP1, SLC16A12, AZU1, SLC8A2, ADCY1, UBE2L6, SDC1, PRR15, SERINC2, WNT16, INHBA, EHF, SOCS1, E2F8, OLR1, NCKAP5, IQGAP3, FBXO6, ITGA9, CAV1, RAB40A, MMP8, ADAMTS2, ABCB11, NR2E1, CAVIN3, MPO, DHDH, UCHL1, IL10, GPR158, OLFM4, BPI, ZNF750, CNTNAP2, SDS, TACR1, IGFALS, PZP, PRRT4, UTS2, PCDHGB3, SLCO4A1, IFITM3, LAMA1, CA12, C1QB, TMIGD3, SDC3, LTF, ARHGAP23, PTGFR, RETN, DOCK1, ASPNAT, ID1, C1QA, SERPING1, RMI2, NECTIN2, CEBPE, KNDC1, CD177, MZB1, RNASE3, GBP5, DEFA3, C2, PSTPIP2, FAM20A, RLN1, SLC2A5, SUN3, PDCD1LG2, ATP2C2, NOD2, CEACAM8, SEMA6B, BATF2, KIAA0408, HOXA9, PRSS35, ABCA13, NXF3, SLC1A3, SOX5, PPARG, P2RY14, SDC4, CTSG, SLC4A10, BHLHA15, TTLL10

Column: Data_Sheet_1.docx-1-Active_TB_vs_LTBI
Caption: expression pattern across contacts did not show a clear separation between the two subgroups (**Figure S1**)  Click here for additional data file
Genes (117): EDNRB, LIPM, ELANE, C1QA, MMP9, WNT16, NFKBIL1, H2AC13, TMEM52B, CEACAM8, PRRT4, IQGAP3, PSG6, ALPK2, SMTNL1, LILRB4, SERINC2, SDC3, HSD17B6, HBG2, SLC2A5, DEFA1B, KNDC1, DZIP1L, BPI, ROR1, TGM2, STBD1, CROCC2, COL17A1, ESM1, P2RY14, NRG1, LILRA2, CACNA1E, ECHDC3, OLR1, SEMA6B, GBP1, DEFA3, DDAH2, FBXO6, HPSE2, AGER, GPM6A, NSG2, C1QB, ANOS1, CEBPE, CAVIN3, CD274, GBP6, SPATC1, SEPTIN4, SUCNR1, LCN2, BMX, SOCS1, HOXA9, HLA-C, C11orf42, ETV7, STOX2, FCGR1A, E2F7, SLC1A3, COL5A1, CHIT1, LTF, LILRB1, AIM2, LYPD2, PGA3, RMI2, TCN1, HLA-B, KIAA0408, TMT1B, ABCA13, GBP5, CA12, RET, FRMD3, VSIG4, INHBA, GALNTL6, RETN, KLHDC8B, C2, NRN1, MPO, ERG, COL4A3, LHFPL2, FAM20A, AZU1, PRTN3, C1QC, SERPING1, TENM4, HP, RTP4, TMEM92, PTGFR, ETV1, SERPINB2, CTSG, ADAMTS2, GPR84, DHRS9, CAMP, BATF2, SLC28A3, ANKRD22, DEFA4, OTOF, MMP8

Column: Data_Sheet_1.docx-1-
Caption: expression pattern across contacts did not show a clear separation between the two subgroups (**Figure S1**)  Click here for additional data file
Genes (118): STBD1, TMT1B, TENM4, EDNRB, E2F7, ELANE, LHFPL2, KLHDC8B, HOXA9, GBP1, DEFA4, DEFA1B, SERINC2, LYPD2, TMEM92, SLC28A3, PRRT4, ERG, SEMA6B, DZIP1L, SLC2A5, TCN1, LILRA2, COL4A3, CTSG, WNT16, SMTNL1, CROCC2, CHIT1, NRG1, GPR84, RETN, C1QA, CEBPE, STOX2, ROR1, SLC1A3, BPI, BMX, HSD17B6, GBP5, KNDC1, BATF2, ECHDC3, RMI2, CAVIN3, AGER, RTP4, HLA-B, CEACAM8, PSG6, RET, KIAA0408, LIPM, SERPING1, C1QB, TMEM52B, CACNA1E, ABCA13, P2RY14, NSG2, COL5A1, LCN2, C2, MMP8, PRTN3, GBP6, LILRB4, FBXO6, MMP9, SDC3, SOCS1, CD274, SUCNR1, ADAMTS2, FAM20A, C1QC, TGM2, DHRS9, HBG2, CA12, H2AC18, VSIG4, ESM1, SERPINB2, FRMD3, PGA3, HP, ANKRD22, HPSE2, SPATC1, OTOF, GPM6A, SEPTIN4, NFKBIL1, H2AC13, NRN1, ETV1, AIM2, C11orf42, CAMP, ANOS1, LILRB1, OLR1, ALPK2, AZU1, COL17A1, LTF, PTGFR, MPO, IQGAP3, DEFA3, GALNTL6, FCGR1A, HLA-C, DDAH2, ETV7, INHBA

Column: Data_Sheet_1.docx-5-TB-like_vs_NoTB-like
Caption: expression pattern across contacts did not show a clear separation between the two subgroups (**Figure S1**)  Click here for additional data file
Genes (90): SDC3, OTOF, MYBL2, EPSTI1, PPARG, LIPM, PPP1R11, IGLL5, CIMAP1B, APOL6, KREMEN1, FAM20A, PDCD1LG2, GADD45B, RRM2, SPHK1, TGM2, RAB20, C1QC, CMPK2, MRPL23, RUFY4, SERPING1, CD274, CACNB4, PLK1, CTSL, LAP3, BIRC5, TPH1, SMTNL1, FBXO6, PML, CDC20, DDX60, RMI2, PTGFRN, BATF2, ANKRD22, HES4, IFITM1, OAS3, ATF3, ADM, ZNF843, ISG15, JCHAIN, IFI35, FAM20C, CAV2, GAS1, BUB1, SLC12A1, GPRC5D, LY6E, PTPRU, TCN2, C1QB, IFI44, GRAMD1C, LAMP3, FRMD3, PODN, ANGPT1, KLRC4, CDKN1A, MT2A, C1QA, IFI6, SMIM5, NEDD8-MDP1, GLDC, ETV7, ADGRG6, TXNDC5, NR5A2, ZCCHC2, PLSCR1, SH3PXD2B, IFI27, GBP5, FLVCR2, FCGR1A, RTP4, SEPTIN4, IL27, IFITM3, MAP7, DTHD1, MZB1

Column: Data_Sheet_1.docx-5-
Caption: expression pattern across contacts did not show a clear separation between the two subgroups (**Figure S1**)  Click here for additional data file
Genes (91): SPHK1, ANGPT1, NR5A2, ZCCHC2, C1QC, RUFY4, PML, IFITM1, PTGFRN, SLC12A1, TCN2, ADGRG6, APOL6, ANKRD22, BUB1, PODN, MZB1, RTP4, BIRC5, ADM, PLSCR1, LY6E, MT2A, C1QB, CAV2, TXNDC5, CMPK2, IGLL5, OTOF, ISG15, PDCD1LG2, CIMAP1B, PPARG, SERPING1, ATF3, TPH1, PPP1R11, KLRC4, IFI6, EPSTI1, SCO2, IFI35, RRM2, C1QA, ETV7, RMI2, TGM2, BATF2, GPRC5D, IFI27, JCHAIN, CD274, KLRC4-KLRK1, IL27, ZNF843, SMIM5, SDC3, LAMP3, RAB20, CDKN1A, SEPTIN4, DTHD1, SH3PXD2B, CDC20, PLK1, SMTNL1, NEDD8-MDP1, IFI44, FBXO6, PTPRU, OAS3, FCGR1A, GRAMD1C, FLVCR2, HES4, LAP3, FAM20C, FRMD3, GAS1, GBP5, IFITM3, GLDC, KREMEN1, LIPM, CTSL, DDX60, FAM20A, MAP7, CACNB4, GADD45B, MYBL2
